Paper: PMC11328671 (part 3 of 5)
Gene lists read by software from the paper's tables and supplementary files (Rummagene). Names were converted to human gene symbols, whatever the organism studied; row order is not kept.

Column: jitc-12-4-s003.pdf-152-IL23R
Genes (56): BPNT2, HACL2, IL24, IL25, IL26, IL27, IL27RA, IL2RA, IL2RB, IL2RG, IL3, IL31, IL31RA, IL32, IL33, IL34, IL36A, IL36B, IL36G, IL36RN, IL37, IL3RA, IL4, IL4I1, IL4R, IL5, IL5RA, IL6, IL6R, IL6ST, IL7, IL7R, IL9, IL9R, ILDR1, ILDR2, ILF2, ILF3, ILK, ILKAP, IMMP1L, IMMP2L, IMMT, IMP3, IMP4, IMPA1, IMPA2, IMPACT, IMPDH1, IMPDH2, IMPG1, IMPG2, INA, INAFM1, INAFM2, PATJ

Column: jitc-12-4-s003.pdf-153-INCA1
Genes (50): INCENP, INF2, ING1, ING2, ING3, ING4, ING5, INHA, INHBA, INHBB, INHBC, INHBE, INIP, INMT, INO80, INO80B, INO80C, INO80D, INO80E, INPP1, INPP4A, INPP4B, INPP5A, INPP5B, INPP5D, INPP5E, INPP5F, INPP5J, INPP5K, INPPL1, INS, INS-IGF2, INSC, INSIG1, INSIG2, INSL3, INSL4, INSL5, INSL6, INSM1, INSM2, INSR, INSRR, INTS1, INTS10, INTS12, INTS2, INTS3, INTS4, INTS5

Column: jitc-12-4-s003.pdf-154-INTS6
Genes (47): DRC10, DRC11, DRC11L, DRC9, INTS7, INTS8, INTS9, INTU, INVS, IP6K1, IP6K2, IP6K3, IPCEF1, IPMK, IPO11, IPO13, IPO4, IPO5, IPO7, IPO8, IPO9, IPPK, IQCB1, IQCC, IQCE, IQCF1, IQCF2, IQCF3, IQCF5, IQCF6, IQCH, IQCJ, IQCJ-SCHIP1, IQCK, IQGAP1, IQGAP2, IQGAP3, IQSEC1, IQSEC2, IQSEC3, IQUB, IRAK1, IRAK1BP1, IRAK2, IRAK3, IRAK4, KLHL27

Column: jitc-12-4-s003.pdf-155-IREB2
Genes (54): ACOD1, CRPPA, FAM234A, IRF1, IRF2, IRF2BP1, IRF2BP2, IRF2BPL, IRF3, IRF4, IRF5, IRF6, IRF7, IRF8, IRF9, IRGC, IRGM, IRGQ, IRS1, IRS2, IRS4, IRX1, IRX2, IRX3, IRX4, IRX5, IRX6, ISCA1, ISCA2, ISCU, ISG15, ISG20, ISG20L2, ISL1, ISL2, ISLR, ISLR2, ISM1, ISM2, ISOC1, ISOC2, IST1, ISX, ISY1, ISY1-RAB43, ISYNA1, ITCH, ITFG1, ITFG2, ITGA1, ITGA10, ITGA11, ITGA2, ITGA2B

Column: jitc-12-4-s003.pdf-156-ITGA3
Genes (51): ITGA4, ITGA5, ITGA6, ITGA7, ITGA8, ITGA9, ITGAD, ITGAE, ITGAL, ITGAM, ITGAV, ITGAX, ITGB1, ITGB1BP1, ITGB1BP2, ITGB2, ITGB3, ITGB3BP, ITGB4, ITGB5, ITGB6, ITGB7, ITGB8, ITGBL1, ITIH1, ITIH2, ITIH3, ITIH4, ITIH5, ITIH6, ITK, ITLN1, ITLN2, ITM2A, ITM2B, ITM2C, ITPA, ITPK1, ITPKA, ITPKB, ITPKC, ITPR1, ITPR2, ITPR3, ITPRIP, ITPRIPL1, ITPRIPL2, ITSN1, ITSN2, IVD, IVL

Column: jitc-12-4-s003.pdf-157-IVNS1ABP
Genes (49): IWS1, IYD, IZUMO1, IZUMO1R, IZUMO2, IZUMO3, IZUMO4, JADE1, JADE2, JADE3, JAG1, JAG2, JAGN1, JAK1, JAK2, JAK3, JAKMIP1, JAKMIP2, JAKMIP3, JAM2, JAM3, JARID2, JAZF1, JCHAIN, JDP2, JKAMP, JMJD1C, JMJD4, JMJD6, JMJD7, JMJD7-PLA2G4B, JMJD8, JMY, JOSD1, JOSD2, JPH1, JPH2, JPH3, JPH4, JRK, JRKL, JSRP1, JTB, JUN, JUNB, JUND, JUP, KALRN, KANK1

Column: jitc-12-4-s003.pdf-158-KANK2
Genes (48): KANK3, KANK4, KANSL1, KANSL1L, KANSL2, KANSL3, KANTR, KARS1, KAT2A, KAT2B, KAT5, KAT6A, KAT6B, KAT7, KAT8, KATNA1, KATNAL1, KATNAL2, KATNB1, KATNBL1, KAZALD1, KAZN, KBTBD11, KBTBD12, KBTBD13, KBTBD2, KBTBD3, KBTBD4, KBTBD6, KBTBD7, KBTBD8, KCMF1, KCNA1, KCNA10, KCNA2, KCNA3, KCNA4, KCNA5, KCNA6, KCNA7, KCNAB1, KCNAB2, KCNAB3, KCNB1, KCNB2, KCNC1, KCNC2, KCNC3

Column: jitc-12-4-s003.pdf-159-KCNC4
Genes (51): KCND1, KCND2, KCND3, KCNE1, KCNE2, KCNE3, KCNE4, KCNE5, KCNF1, KCNG1, KCNG2, KCNG3, KCNG4, KCNH1, KCNH2, KCNH3, KCNH4, KCNH5, KCNH6, KCNH7, KCNH8, KCNIP1, KCNIP2, KCNIP3, KCNIP4, KCNJ1, KCNJ10, KCNJ11, KCNJ12, KCNJ13, KCNJ14, KCNJ15, KCNJ16, KCNJ18, KCNJ2, KCNJ3, KCNJ4, KCNJ5, KCNJ6, KCNJ8, KCNJ9, KCNK1, KCNK10, KCNK12, KCNK13, KCNK15, KCNK16, KCNK17, KCNK18, KCNK2, KCNK3

Column: jitc-12-4-s003.pdf-160-KCNK4
Genes (47): KCNK5, KCNK6, KCNK7, KCNK9, KCNMA1, KCNMB1, KCNMB2, KCNMB3, KCNMB4, KCNN1, KCNN2, KCNN3, KCNN4, KCNQ1, KCNQ2, KCNQ3, KCNQ4, KCNQ5, KCNRG, KCNS1, KCNS2, KCNS3, KCNT1, KCNT2, KCNU1, KCNV1, KCNV2, KCP, KCTD1, KCTD10, KCTD11, KCTD12, KCTD13, KCTD14, KCTD15, KCTD16, KCTD17, KCTD18, KCTD19, KCTD2, KCTD20, KCTD21, KCTD3, KCTD4, KCTD5, KCTD6, KCTD7

Column: jitc-12-4-s003.pdf-161-KCTD8
Genes (52): BLTP2, DELE1, KCTD9, KDELR1, KDELR2, KDELR3, KDF1, KDM1A, KDM1B, KDM2A, KDM2B, KDM3A, KDM3B, KDM4A, KDM4B, KDM4C, KDM4D, KDM4E, KDM5A, KDM5B, KDM5C, KDM5D, KDM6A, KDM6B, KDM7A, KDM8, KDR, KDSR, KEAP1, KEL, KERA, KHDC1, KHDC1L, KHDC3L, KHDRBS1, KHDRBS2, KHDRBS3, KHK, KHNYN, KHSRP, KIAA0040, KIAA0232, KIAA0319, KIAA0319L, PCLAF, POGLUT2, POGLUT3, PUM3, RUBCN, RUBCNL, TMEM94, WASHC5

Column: jitc-12-4-s003.pdf-162-KIAA0355
Genes (55): BLTP1, BTBD8, CCDC191, CFAP92, CIP2A, CRACD, CRACDL, DENND11, ECPAS, ELAPOR1, ELAPOR2, FAM234B, IQCN, JCAD, KATNIP, KHDC4, KIAA0408, KIAA0513, KIAA0586, KIAA0753, KIAA0825, KIAA0930, KIAA1143, KIAA1191, KIAA1210, KIAA1217, KIAA1328, KIAA1549, KIAA1549L, KIAA1586, KIAA1614, KIAA1671, KIAA1755, KIAA1958, KIFBP, LNPK, MACF1, MARF1, MATCAP1, MATCAP2, MINAR1, MINAR2, MYORG, NHSL3, PRORP, RELCH, RESF1, SANBR, SHISAL1, SLC60A2, TMEM131L, TRMT9B, VIRMA, WASHC4, WDR97

Column: jitc-12-4-s003.pdf-163-KIAA2012
Genes (55): BRD10, KIAA2013, KIDINS220, KIF11, KIF12, KIF13A, KIF13B, KIF14, KIF15, KIF16B, KIF17, KIF18A, KIF18B, KIF19, KIF1A, KIF1B, KIF1C, KIF20A, KIF20B, KIF21A, KIF21B, KIF22, KIF23, KIF24, KIF25, KIF26A, KIF26B, KIF27, KIF2A, KIF2B, KIF2C, KIF3A, KIF3B, KIF3C, KIF4A, KIF4B, KIF5A, KIF5B, KIF5C, KIF6, KIF7, KIF9, KIFAP3, KIFC1, KIFC2, KIFC3, KIN, KIR2DL1, KIR2DL2, KIR2DL3, KIR2DL4, KIR2DL5A, KIR2DL5B, NEXMIF, USF3

Column: jitc-12-4-s003.pdf-164-KIR2DS1
Genes (52): KIR2DS2, KIR2DS3, KIR2DS4, KIR2DS5, KIR3DL1, KIR3DL2, KIR3DL3, KIR3DS1, KIRREL1, KIRREL2, KIRREL3, KISS1, KISS1R, KIT, KITLG, KIZ, KL, KLB, KLC1, KLC2, KLC3, KLC4, KLF1, KLF10, KLF11, KLF12, KLF13, KLF14, KLF15, KLF16, KLF17, KLF2, KLF3, KLF4, KLF5, KLF6, KLF7, KLF8, KLF9, KLHDC1, KLHDC10, KLHDC2, KLHDC3, KLHDC4, KLHDC7A, KLHDC7B, KLHDC8A, KLHDC8B, KLHDC9, KLHL1, KLHL10, KLHL11

Column: jitc-12-4-s003.pdf-165-KLHL12
Genes (53): KLHL13, KLHL14, KLHL15, KLHL17, KLHL18, KLHL2, KLHL20, KLHL21, KLHL22, KLHL23, KLHL24, KLHL25, KLHL26, KLHL28, KLHL29, KLHL3, KLHL30, KLHL31, KLHL32, KLHL33, KLHL34, KLHL35, KLHL36, KLHL38, KLHL4, KLHL40, KLHL41, KLHL42, KLHL5, KLHL6, KLHL7, KLHL8, KLHL9, KLK1, KLK10, KLK11, KLK12, KLK13, KLK14, KLK15, KLK2, KLK3, KLK4, KLK5, KLK6, KLK7, KLK8, KLK9, KLKB1, KLLN, KLRB1, KLRC1, KLRC2

Column: jitc-12-4-s003.pdf-166-KLRC3
Genes (50): KLRC4, KLRC4-KLRK1, KLRD1, KLRF1, KLRF2, KLRG1, KLRG2, KLRK1, KMO, KMT2A, KMT2B, KMT2C, KMT2D, KMT2E, KNCN, KNDC1, KNG1, KNOP1, KNSTRN, KNTC1, KPNA1, KPNA2, KPNA3, KPNA4, KPNA5, KPNA6, KPNA7, KPNB1, KPRP, KPTN, KRABD1, KRABD2, KRABD3, KRABD4, KRAS, KRCC1, KREMEN1, KREMEN2, KRI1, KRIT1, KRR1, KRT1, KRT10, KRT12, KRT13, KRT14, KRT15, KRT16, KRT17, KRT18

Column: jitc-12-4-s003.pdf-167-KRT19
Genes (53): KRT2, KRT20, KRT222, KRT23, KRT24, KRT25, KRT26, KRT27, KRT28, KRT3, KRT31, KRT32, KRT33A, KRT33B, KRT34, KRT35, KRT36, KRT37, KRT38, KRT39, KRT4, KRT40, KRT5, KRT6A, KRT6B, KRT6C, KRT7, KRT71, KRT72, KRT73, KRT74, KRT75, KRT76, KRT77, KRT78, KRT79, KRT8, KRT80, KRT81, KRT82, KRT83, KRT84, KRT85, KRT86, KRT9, KRTAP1-1, KRTAP1-3, KRTAP1-4, KRTAP1-5, KRTAP10-1, KRTAP10-10, KRTAP10-11, KRTAP10-12

Column: jitc-12-4-s003.pdf-168-KRTAP10-2
Genes (57): KRTAP10-3, KRTAP10-4, KRTAP10-5, KRTAP10-6, KRTAP10-7, KRTAP10-8, KRTAP10-9, KRTAP11-1, KRTAP12-1, KRTAP12-2, KRTAP12-3, KRTAP12-4, KRTAP13-1, KRTAP13-2, KRTAP13-3, KRTAP13-4, KRTAP15-1, KRTAP16-1, KRTAP17-1, KRTAP19-1, KRTAP19-2, KRTAP19-3, KRTAP19-4, KRTAP19-5, KRTAP19-6, KRTAP19-7, KRTAP19-8, KRTAP2-1, KRTAP2-2, KRTAP2-3, KRTAP2-4, KRTAP20-1, KRTAP20-2, KRTAP20-3, KRTAP20-4, KRTAP21-1, KRTAP21-2, KRTAP21-3, KRTAP22-1, KRTAP22-2, KRTAP23-1, KRTAP24-1, KRTAP25-1, KRTAP26-1, KRTAP27-1, KRTAP29-1, KRTAP3-1, KRTAP3-2, KRTAP3-3, KRTAP4-1, KRTAP4-11, KRTAP4-12, KRTAP4-2, KRTAP4-3, KRTAP4-4, KRTAP4-5, KRTAP4-6

Column: jitc-12-4-s003.pdf-169-KRTAP4-7
Genes (51): AFG1L, KRTAP4-8, KRTAP4-9, KRTAP5-1, KRTAP5-10, KRTAP5-11, KRTAP5-2, KRTAP5-3, KRTAP5-4, KRTAP5-5, KRTAP5-6, KRTAP5-7, KRTAP5-8, KRTAP5-9, KRTAP6-1, KRTAP6-2, KRTAP6-3, KRTAP7-1, KRTAP8-1, KRTAP9-1, KRTAP9-2, KRTAP9-3, KRTAP9-4, KRTAP9-6, KRTAP9-7, KRTAP9-8, KRTAP9-9, KRTCAP2, KRTCAP3, KRTDAP, KSR1, KSR2, KTI12, KTN1, KXD1, KY, KYNU, L1CAM, L1TD1, L2HGDH, L3HYPDH, L3MBTL1, L3MBTL2, L3MBTL3, L3MBTL4, LACC1, LACRT, LACTB, LACTB2, LACTBL1, LAD1

Column: jitc-12-4-s003.pdf-170-LAG3
Genes (50): LAGE3, LAIR1, LAIR2, LALBA, LAMA1, LAMA2, LAMA3, LAMA4, LAMA5, LAMB1, LAMB2, LAMB3, LAMB4, LAMC1, LAMC2, LAMC3, LAMP1, LAMP2, LAMP3, LAMP5, LAMTOR1, LAMTOR2, LAMTOR3, LAMTOR4, LAMTOR5, LANCL1, LANCL2, LANCL3, LAP3, LAPTM4A, LAPTM4B, LAPTM5, LARGE1, LARP1, LARP1B, LARP4, LARP4B, LARP6, LARP7, LARS1, LARS2, LAS1L, LASP1, LAT, LAT2, LATS1, LATS2, LAX1, LAYN, LBH

Column: jitc-12-4-s003.pdf-171-LBHD1
Genes (53): CEP290, LBP, LBR, LBX1, LBX2, LCA5, LCA5L, LCAT, LCE1A, LCE1B, LCE1C, LCE1D, LCE1E, LCE1F, LCE2A, LCE2B, LCE2C, LCE2D, LCE3A, LCE3B, LCE3C, LCE3D, LCE3E, LCE4A, LCE5A, LCE6A, LCK, LCLAT1, LCMT1, LCMT2, LCN1, LCN10, LCN12, LCN15, LCN2, LCN6, LCN8, LCN9, LCNL1, LCOR, LCORL, LCP1, LCP2, LCT, LCTL, LDAH, LDB1, LDB2, LDB3, LDHA, LDHAL6A, LDHAL6B, LDHB

Column: jitc-12-4-s003.pdf-172-LDHC
Genes (51): CNMD, LDHD, LDLR, LDLRAD1, LDLRAD2, LDLRAD3, LDLRAD4, LDLRAP1, LDOC1, LEAP2, LECT2, LEF1, LEFTY1, LEFTY2, LEKR1, LELP1, LEMD1, LEMD2, LEMD3, LENEP, LENG1, LENG8, LENG9, LEO1, LEP, LEPR, LEPROT, LEPROTL1, LETM1, LETM2, LETMD1, LEUTX, LFNG, LGALS1, LGALS12, LGALS13, LGALS14, LGALS16, LGALS2, LGALS3, LGALS3BP, LGALS4, LGALS7, LGALS7B, LGALS8, LGALS9, LGALS9B, LGALS9C, LGALSL, LGI1, RTL6

Column: jitc-12-4-s003.pdf-173-LGI2
Genes (50): LGI3, LGI4, LGMN, LGR4, LGR5, LGR6, LGSN, LHB, LHCGR, LHFPL1, LHFPL2, LHFPL3, LHFPL4, LHFPL5, LHFPL6, LHPP, LHX1, LHX2, LHX3, LHX4, LHX5, LHX6, LHX8, LHX9, LIAS, LIF, LIFR, LIG1, LIG3, LIG4, LILRA1, LILRA2, LILRA3, LILRA4, LILRA5, LILRA6, LILRB1, LILRB2, LILRB3, LILRB4, LILRB5, LIM2, LIMA1, LIMCH1, LIMD1, LIMD2, LIME1, LIMK1, LIMK2, LIMS1

Column: jitc-12-4-s003.pdf-190-LLPH-AS1
Genes (33): LMAN1, LMAN1L, LMAN2, LMAN2L, LMBR1, LMBR1L, LMBRD1, LMBRD2, LMCD1, LMF1, LMF2, LMLN, LMNA, LMNB1, LMNB2, LMNTD1, LMNTD2, LMO1, LMO2, LMO3, LMO4, LMO7, LMOD1, LMOD2, LMOD3, LMTK2, LMTK3, LMX1A, LMX1B, LNP1, LNPEP, LNX1, LNX2

Column: jitc-12-4-s003.pdf-217-LOC731157
Genes (41): BORCS5, LONP1, LONP2, LONRF1, LONRF2, LONRF3, LOX, LOXHD1, LOXL1, LOXL2, LOXL3, LOXL4, LPA, LPAR1, LPAR2, LPAR3, LPAR4, LPAR5, LPAR6, LPCAT1, LPCAT2, LPCAT3, LPCAT4, LPGAT1, LPIN1, LPIN2, LPIN3, LPL, LPO, LPP, LPXN, LRAT, LRBA, LRCH1, LRCH2, LRCH3, PLPPR1, PLPPR2, PLPPR3, PLPPR4, PLPPR5

Column: jitc-12-4-s003.pdf-218-LRCH4
Genes (51): CARMIL1, CARMIL3, IRAG2, LRCOL1, LRFN1, LRFN2, LRFN3, LRFN4, LRFN5, LRG1, LRGUK, LRIF1, LRIG1, LRIG2, LRIG3, LRIT1, LRIT2, LRIT3, LRP1, LRP10, LRP11, LRP12, LRP1B, LRP2, LRP2BP, LRP3, LRP4, LRP5, LRP6, LRP8, LRPAP1, LRPPRC, LRR1, LRRC1, LRRC10, LRRC10B, LRRC14, LRRC14B, LRRC15, LRRC17, LRRC18, LRRC19, LRRC2, LRRC20, LRRC23, LRRC24, LRRC25, LRRC26, LRRC27, LRRC28, LRRC3

Column: jitc-12-4-s003.pdf-219-LRRC30
Genes (50): DNAAF11, DRC3, LRRC31, LRRC32, LRRC34, LRRC36, LRRC37A, LRRC37A2, LRRC37A3, LRRC37B, LRRC38, LRRC39, LRRC3B, LRRC3C, LRRC4, LRRC40, LRRC41, LRRC42, LRRC43, LRRC45, LRRC46, LRRC47, LRRC49, LRRC4B, LRRC4C, LRRC52, LRRC55, LRRC56, LRRC57, LRRC58, LRRC59, LRRC61, LRRC63, LRRC66, LRRC69, LRRC7, LRRC70, LRRC71, LRRC72, LRRC73, LRRC74A, LRRC74B, LRRC75A, LRRC75B, LRRC8A, LRRC8B, LRRC8C, LRRC8D, LRRC8E, LRRC9

Column: jitc-12-4-s003.pdf-220-LRRCC1
Genes (55): LRRD1, LRRFIP1, LRRFIP2, LRRIQ1, LRRIQ3, LRRIQ4, LRRK1, LRRK2, LRRN1, LRRN2, LRRN3, LRRN4, LRRN4CL, LRRTM1, LRRTM2, LRRTM3, LRRTM4, LRSAM1, LRTM1, LRTM2, LRTOMT, LRWD1, LSAMP, LSG1, LSM1, LSM10, LSM11, LSM12, LSM14A, LSM14B, LSM2, LSM3, LSM4, LSM5, LSM6, LSM7, LSM8, LSMEM1, LSMEM2, LSP1, LSR, LSS, LST1, LTA, LTA4H, LTB, LTB4R, LTB4R2, LTBP1, LTBP2, LTBP3, LTBP4, LTBR, LTC4S, LTF

Column: jitc-12-4-s003.pdf-221-LTK
Genes (47): LTN1, LTV1, LUC7L, LUC7L2, LUC7L3, LUM, LURAP1, LURAP1L, LUZP1, LUZP2, LUZP4, LVRN, LXN, LY6D, LY6E, LY6G5B, LY6G5C, LY6G6C, LY6G6D, LY6G6F, LY6H, LY6K, LY75, LY75-CD302, LY86, LY9, LY96, LYAR, LYG1, LYG2, LYL1, LYN, LYNX1, LYPD1, LYPD2, LYPD3, LYPD4, LYPD5, LYPD6, LYPD6B, LYPD8, LYPLA1, LYPLA2, LYPLAL1, LYRM1, LYRM2, LYRM4

Column: jitc-12-4-s003.pdf-223-MAGEA12
Genes (49): MAGEA2, MAGEA2B, MAGEA3, MAGEA4, MAGEA6, MAGEA8, MAGEA9, MAGEA9B, MAGEB1, MAGEB10, MAGEB16, MAGEB17, MAGEB18, MAGEB2, MAGEB3, MAGEB4, MAGEB5, MAGEB6, MAGEC1, MAGEC2, MAGEC3, MAGED1, MAGED2, MAGED4, MAGED4B, MAGEE1, MAGEE2, MAGEF1, MAGEH1, MAGEL2, MAGI1, MAGI2, MAGI3, MAGIX, MAGOH, MAGOHB, MAGT1, MAK, MAK16, MAL, MAL2, MALL, MALRD1, MALSU1, MALT1, MAMDC2, MAMDC4, MAML1, MAML2

Column: jitc-12-4-s003.pdf-224-MAML3
Genes (53): MAMLD1, MAMSTR, MAN1A1, MAN1A2, MAN1B1, MAN1C1, MAN2A1, MAN2A2, MAN2B1, MAN2B2, MAN2C1, MANBA, MANBAL, MANEA, MANEAL, MANF, MANSC1, MANSC4, MAOA, MAOB, MAP10, MAP1A, MAP1B, MAP1LC3A, MAP1LC3B, MAP1LC3B2, MAP1LC3C, MAP1S, MAP2, MAP2K1, MAP2K2, MAP2K3, MAP2K4, MAP2K5, MAP2K6, MAP2K7, MAP3K1, MAP3K10, MAP3K11, MAP3K12, MAP3K13, MAP3K14, MAP3K15, MAP3K19, MAP3K2, MAP3K3, MAP3K4, MAP3K5, MAP3K6, MAP3K7, MAP3K7CL, MAP3K8, MAP3K9

Column: jitc-12-4-s003.pdf-225-MAP4
Genes (41): MAP4K1, MAP4K2, MAP4K3, MAP4K4, MAP4K5, MAP6, MAP6D1, MAP7, MAP7D1, MAP7D2, MAP7D3, MAP9, MAPK1, MAPK10, MAPK11, MAPK12, MAPK13, MAPK14, MAPK15, MAPK1IP1L, MAPK3, MAPK4, MAPK6, MAPK7, MAPK8, MAPK8IP1, MAPK8IP2, MAPK8IP3, MAPK9, MAPKAP1, MAPKAPK2, MAPKAPK3, MAPKAPK5, MAPKBP1, MAPRE1, MAPRE2, MAPRE3, MAPT, MARCKS, MARCKSL1, MARCO

Column: jitc-12-4-s003.pdf-226-MARK1
Genes (52): CGAS, MARK2, MARK3, MARK4, MARS2, MARVELD1, MARVELD2, MARVELD3, MAS1, MAS1L, MASP1, MASP2, MAST1, MAST2, MAST3, MAST4, MASTL, MAT1A, MAT2A, MAT2B, MATK, MATN1, MATN2, MATN3, MATN4, MATR3, MAU2, MAVS, MAX, MAZ, MB, MB21D2, MBD1, MBD2, MBD3, MBD3L1, MBD3L2, MBD3L3, MBD3L4, MBD3L5, MBD4, MBD5, MBD6, MBIP, MBL2, MBLAC1, MBLAC2, MBNL1, MBNL2, MBNL3, MBOAT1, MBOAT2

Column: jitc-12-4-s003.pdf-227-MBOAT4
Genes (52): MBOAT7, MBP, MBTD1, MBTPS1, MBTPS2, MC1R, MC2R, MC3R, MC4R, MC5R, MCAM, MCAT, MCC, MCCC1, MCCC2, MCCD1, MCEE, MCEMP1, MCF2, MCF2L, MCF2L2, MCFD2, MCHR1, MCHR2, MCIDAS, MCL1, MCM10, MCM2, MCM3, MCM3AP, MCM4, MCM5, MCM6, MCM7, MCM8, MCM9, MCMBP, MCMDC2, MCOLN1, MCOLN2, MCOLN3, MCPH1, MCRS1, MCTP1, MCTP2, MCTS1, MCTS2, MCU, MCUR1, MDC1, MDFI, MDFIC

Column: jitc-12-4-s003.pdf-228-MDGA1
Genes (52): BORCS8, MDGA2, MDH1, MDH1B, MDH2, MDK, MDM2, MDM4, MDN1, MDP1, ME1, ME2, ME3, MEA1, MEAF6, MECOM, MECP2, MECR, MED1, MED10, MED11, MED12, MED12L, MED13, MED13L, MED14, MED15, MED16, MED17, MED18, MED19, MED20, MED21, MED22, MED23, MED24, MED25, MED26, MED27, MED28, MED29, MED30, MED31, MED4, MED6, MED7, MED8, MED9, MEDAG, MEF2A, MEF2B, SAXO6

Column: jitc-12-4-s003.pdf-229-MEF2BNB-MEF2B
Genes (48): CSKMT, EEF1AKMT2, ETFBKMT, MEF2C, MEF2D, MEFV, MEGF10, MEGF11, MEGF6, MEGF8, MEGF9, MEI1, MEI4, MEIG1, MEIKIN, MEIOB, MEIS1, MEIS2, MEIS3, MELK, MEMO1, MEN1, MEOX1, MEOX2, MEP1A, MEP1B, MEPCE, MEPE, MERTK, MESD, MESP1, MESP2, MEST, MET, METAP1, METAP1D, METAP2, METRN, METRNL, METTL1, METTL13, METTL14, METTL15, METTL16, METTL17, METTL18, NTMT2, TLNRD1

Column: jitc-12-4-s003.pdf-230-METTL21A
Genes (55): EEF1AKMT3, MELTF, METTL21C, METTL22, METTL23, METTL24, METTL25, METTL2A, METTL2B, METTL3, METTL4, METTL5, METTL6, METTL8, METTL9, MEX3A, MEX3B, MEX3C, MEX3D, MFAP1, MFAP2, MFAP3, MFAP3L, MFAP4, MFAP5, MFF, MFGE8, MFHAS1, MFN1, MFN2, MFNG, MFRP, MFSD1, MFSD11, MFSD12, MFSD2A, MFSD2B, MFSD6, MFSD6L, MFSD8, MGA, MGAM, MGAM2, MGARP, MGAT1, MGAT2, MGAT3, SLC33A2, SLC49A3, SLC60A1, SLC61A1, SLC67A2, SLC75A1, TMT1A, TMT1B

Column: jitc-12-4-s003.pdf-265-MKS1
Genes (50): AFDN, MKX, MLANA, MLC1, MLEC, MLF1, MLF2, MLH1, MLH3, MLIP, MLKL, MLLT1, MLLT10, MLLT11, MLLT3, MLLT6, MLN, MLNR, MLPH, MLST8, MLX, MLXIP, MLXIPL, MLYCD, MMAA, MMAB, MMACHC, MMADHC, MMD, MMD2, MME, MMEL1, MMGT1, MMP1, MMP10, MMP11, MMP12, MMP13, MMP14, MMP15, MMP16, MMP17, MMP19, MMP2, MMP20, MMP21, MMP23B, MMP24, MMP24OS, MMP25

Column: jitc-12-4-s003.pdf-266-MMP26
Genes (54): MMP27, MMP28, MMP3, MMP7, MMP8, MMP9, MMRN1, MMRN2, MMS19, MMS22L, MN1, MNAT1, MND1, MNDA, MNS1, MNT, MNX1, MOAP1, MOB1A, MOB1B, MOB2, MOB3A, MOB3B, MOB3C, MOB4, MOBP, MOCOS, MOCS1, MOCS2, MOCS3, MOG, MOGAT1, MOGAT2, MOGAT3, MOGS, MOK, MON1A, MON1B, MON2, MORC1, MORC2, MORC3, MORC4, MORF4L1, MORF4L2, MORN1, MORN2, MORN3, MORN4, MORN5, MOS, MOSPD1, MOSPD2, MOSPD3

Column: jitc-12-4-s003.pdf-267-MOV10
Genes (53): MOV10L1, MOXD1, MPC1, MPC1L, MPC2, MPDU1, MPDZ, MPEG1, MPG, MPHOSPH10, MPHOSPH6, MPHOSPH8, MPHOSPH9, MPI, MPL, MPLKIP, MPND, MPO, MPP1, MPP2, MPP3, MPP4, MPP7, MPPE1, MPPED1, MPPED2, MPRIP, MPST, MPV17, MPV17L, MPV17L2, MPZ, MPZL1, MPZL2, MPZL3, MR1, MRAP, MRAP2, MRAS, MRC1, MRC2, MRE11, MREG, MRFAP1, MRFAP1L1, MRGBP, MRGPRD, MRGPRE, MRGPRF, MRGPRG, MRGPRX1, MRGPRX2, PALS1

Column: jitc-12-4-s003.pdf-268-MRGPRX3
Genes (53): MRGPRX4, MRI1, MRLN, MRM1, MRO, MROH1, MROH2A, MROH2B, MROH5, MROH6, MROH7, MROH8, MROH9, MRPL1, MRPL10, MRPL11, MRPL12, MRPL13, MRPL14, MRPL15, MRPL16, MRPL17, MRPL18, MRPL19, MRPL2, MRPL20, MRPL21, MRPL22, MRPL23, MRPL24, MRPL27, MRPL28, MRPL3, MRPL30, MRPL32, MRPL33, MRPL34, MRPL35, MRPL36, MRPL37, MRPL38, MRPL39, MRPL4, MRPL40, MRPL41, MRPL42, MRPL43, MRPL44, MRPL45, MRPL46, MRPL47, MRPL48, MRPL49

Column: jitc-12-4-s003.pdf-269-MRPL50
Genes (54): IRAG1, KGD4, MRPL51, MRPL52, MRPL53, MRPL54, MRPL55, MRPL57, MRPL9, MRPS10, MRPS11, MRPS12, MRPS14, MRPS15, MRPS16, MRPS17, MRPS18A, MRPS18B, MRPS18C, MRPS2, MRPS21, MRPS22, MRPS23, MRPS24, MRPS25, MRPS26, MRPS27, MRPS28, MRPS30, MRPS31, MRPS33, MRPS34, MRPS35, MRPS5, MRPS6, MRPS7, MRPS9, MRRF, MRS2, MRTO4, MS4A1, MS4A10, MS4A12, MS4A13, MS4A14, MS4A15, MS4A18, MS4A2, MS4A3, MS4A4A, MS4A5, MS4A6A, MS4A6E, MS4A7

Column: jitc-12-4-s003.pdf-271-MTA1
Genes (54): MTA2, MTA3, MTAP, MTBP, MTCH1, MTCH2, MTCL1, MTCP1, MTDH, MTERF1, MTERF2, MTERF3, MTERF4, MTF1, MTF2, MTFMT, MTFP1, MTFR1, MTFR1L, MTFR2, MTG1, MTG2, MTHFD1, MTHFD1L, MTHFD2, MTHFD2L, MTHFR, MTHFS, MTHFSD, MTIF2, MTIF3, MTM1, MTMR1, MTMR10, MTMR11, MTMR12, MTMR14, MTMR2, MTMR3, MTMR4, MTMR6, MTMR7, MTMR8, MTMR9, MTNR1A, MTNR1B, MTO1, MTOR, MTPAP, MTPN, MTR, MTRF1, MTRF1L, TESMIN

Column: jitc-12-4-s003.pdf-272-MTRNR2L1
Genes (45): CAVIN4, MMUT, MTRR, MTSS1, MTSS2, MTTP, MTURN, MTUS1, MTUS2, MTX1, MTX2, MTX3, MUC1, MUC12, MUC13, MUC15, MUC16, MUC17, MUC19, MUC2, MUC20, MUC21, MUC22, MUC3A, MUC4, MUC5AC, MUC5B, MUC6, MUC7, MUCL1, MUL1, MUS81, MUSK, MUSTN1, MUTYH, MVB12A, MVB12B, MVD, MVK, MVP, MX1, MX2, MXD1, MXD3, PWWP3B

Column: jitc-12-4-s003.pdf-273-MXD4
Genes (52): COPS9, MXI1, MXRA5, MXRA7, MXRA8, MYADM, MYADML2, MYB, MYBBP1A, MYBL1, MYBL2, MYBPC1, MYBPC2, MYBPC3, MYBPH, MYBPHL, MYC, MYCBP, MYCBP2, MYCBPAP, MYCL, MYCN, MYCT1, MYD88, MYDGF, MYEF2, MYEOV, MYF5, MYF6, MYH1, MYH10, MYH11, MYH13, MYH14, MYH15, MYH16, MYH2, MYH3, MYH4, MYH6, MYH7, MYH7B, MYH8, MYH9, MYL1, MYL10, MYL12A, MYL12B, MYL2, MYL3, MYL4, MYL5

Column: jitc-12-4-s003.pdf-274-MYL6
Genes (54): MYL11, MYL6B, MYL7, MYL9, MYLIP, MYLK, MYLK2, MYLK3, MYLK4, MYNN, MYO10, MYO15A, MYO15B, MYO16, MYO18A, MYO18B, MYO19, MYO1A, MYO1B, MYO1C, MYO1D, MYO1E, MYO1F, MYO1G, MYO1H, MYO3A, MYO3B, MYO5A, MYO5B, MYO5C, MYO6, MYO7A, MYO7B, MYO9A, MYO9B, MYOC, MYOCD, MYOD1, MYOF, MYOG, MYOM1, MYOM2, MYOM3, MYOT, MYOZ1, MYOZ2, MYOZ3, MYPN, MYPOP, MYRF, MYRFL, MYRIP, MYSM1, MYT1

Column: jitc-12-4-s003.pdf-275-MYT1L
Genes (49): EEF1AKMT1, HEMK2, MYZAP, MZB1, MZF1, MZT1, MZT2A, MZT2B, N4BP1, N4BP2, N4BP2L1, N4BP2L2, N4BP3, NAA10, NAA11, NAA15, NAA16, NAA20, NAA25, NAA30, NAA35, NAA38, NAA40, NAA50, NAA60, NAAA, NAALAD2, NAALADL1, NAALADL2, NAB1, NAB2, NABP1, NABP2, NACA, NACA2, NACAD, NACC1, NACC2, NADK, NADK2, NADSYN1, NAE1, NAF1, NAGA, NAGK, NAGLU, NAGPA, NAGS, NAIF1

Column: jitc-12-4-s003.pdf-276-NAIP
Genes (45): ASPNAT, CIAO3, NALCN, NAMPT, NANOG, NANOGNB, NANOS1, NANOS2, NANOS3, NANP, NANS, NAP1L1, NAP1L2, NAP1L3, NAP1L4, NAP1L5, NAPA, NAPB, NAPEPLD, NAPG, NAPRT, NAPSA, NARF, NARS1, NARS2, NASP, NAT1, NAT10, NAT14, NAT16, NAT2, NAT8, NAT9, NATD1, NAV1, NAV2, NAV3, NBAS, NBEA, NBEAL1, NBEAL2, NBL1, NBN, NBPF1, RAB34

Column: jitc-12-4-s003.pdf-277-NBPF10
Genes (47): NBPF11, NBPF12, NBPF14, NBPF15, NBPF20, NBPF3, NBPF4, NBPF6, NBPF8, NBPF9, NBR1, NCALD, NCAM1, NCAM2, NCAN, NCAPD2, NCAPD3, NCAPG, NCAPG2, NCAPH, NCAPH2, NCBP1, NCBP2, NCBP2AS2, NCCRP1, NCDN, NCEH1, NCF1, NCF2, NCF4, NCK1, NCK2, NCKAP1, NCKAP1L, NCKAP5, NCKAP5L, NCKIPSD, NCLN, NCMAP, NCOA1, NCOA2, NCOA3, NCOA4, NCOA5, NCOA6, NCOA7, NUCLEOLIN

Column: jitc-12-4-s003.pdf-278-NCOA7-AS1
Genes (51): COXFA4, COXFA4L2, NCOR1, NCOR2, NCR1, NCR2, NCR3, NCR3LG1, NCS1, NCSTN, NDC1, NDC80, NDE1, NDEL1, NDFIP1, NDFIP2, NDN, NDNF, NDOR1, NDP, NDRG1, NDRG2, NDRG3, NDRG4, NDST1, NDST2, NDST3, NDST4, NDUFA1, NDUFA10, NDUFA11, NDUFA12, NDUFA13, NDUFA2, NDUFA3, NDUFA5, NDUFA6, NDUFA7, NDUFA8, NDUFA9, NDUFAB1, NDUFAF1, NDUFAF2, NDUFAF3, NDUFAF4, NDUFAF5, NDUFAF6, NDUFAF7, NDUFB1, NDUFB10, NSMCE3

Column: jitc-12-4-s003.pdf-279-NDUFB11
Genes (52): NDUFB2, NDUFB3, NDUFB4, NDUFB5, NDUFB6, NDUFB7, NDUFB8, NDUFB9, NDUFC1, NDUFC2, NDUFC2-KCTD14, NDUFS1, NDUFS2, NDUFS3, NDUFS4, NDUFS5, NDUFS6, NDUFS7, NDUFS8, NDUFV1, NDUFV2, NDUFV3, NEB, NEBL, NECAB1, NECAB2, NECAB3, NECAP1, NECAP2, NEDD1, NEDD4, NEDD4L, NEDD8, NEDD8-MDP1, NEDD9, NEFH, NEFL, NEFM, NEGR1, NEIL1, NEIL2, NEIL3, NEK1, NEK10, NEK11, NEK2, NEK3, NEK4, NEK5, NEK6, NEK7, NEK8

Column: jitc-12-4-s003.pdf-280-NEK9
Genes (52): NELFA, NELFB, NELFCD, NELFE, NELL1, NELL2, NEMF, NEMP1, NEMP2, NENF, NEO1, NES, NET1, NETO1, NETO2, NEU1, NEU2, NEU3, NEU4, NEURL1, NEURL1B, NEURL2, NEURL3, NEURL4, NEUROD1, NEUROD2, NEUROD4, NEUROD6, NEUROG1, NEUROG2, NEUROG3, NEXN, NF1, NF2, NFAM1, NFASC, NFAT5, NFATC1, NFATC2, NFATC2IP, NFATC3, NFATC4, NFE2, NFE2L1, NFE2L2, NFE2L3, NFIA, NFIB, NFIC, NFIL3, NFIX, NFKB1

Column: jitc-12-4-s003.pdf-281-NFKB2
Genes (52): BEX3, NFKBIA, NFKBIB, NFKBID, NFKBIE, NFKBIL1, NFKBIZ, NFRKB, NFS1, NFU1, NFX1, NFXL1, NFYA, NFYB, NFYC, NGB, NGDN, NGEF, NGF, NGFR, NGLY1, NGRN, NHEJ1, NHLH1, NHLH2, NHLRC1, NHLRC2, NHLRC3, NHLRC4, NHP2, NHS, NHSL1, NHSL2, NICN1, NID1, NID2, NIF3L1, NIFK, NIM1K, NIN, NINJ1, NINJ2, NINL, NIP7, NIPA1, NIPA2, NIPAL1, NIPAL2, NIPAL3, NIPAL4, NIPBL, SNU13

Column: jitc-12-4-s003.pdf-282-NIPSNAP1
Genes (52): NIPSNAP3A, NIPSNAP3B, NISCH, NIT1, NIT2, NKAIN1, NKAIN2, NKAIN3, NKAIN4, NKAP, NKAPL, NKD1, NKD2, NKG7, NKIRAS1, NKIRAS2, NKPD1, NKRF, NKTR, NKX1-1, NKX1-2, NKX2-1, NKX2-2, NKX2-3, NKX2-4, NKX2-5, NKX2-6, NKX2-8, NKX3-1, NKX3-2, NKX6-1, NKX6-2, NKX6-3, NLE1, NLGN1, NLGN2, NLGN3, NLGN4X, NLGN4Y, NLK, NLN, NLRC3, NLRC4, NLRC5, NLRP1, NLRP10, NLRP11, NLRP12, NLRP13, NLRP14, NLRP2, NLRP3

Column: jitc-12-4-s003.pdf-283-NLRP4
Genes (56): NLRP5, NLRP6, NLRP7, NLRP8, NLRP9, NLRX1, NMB, NMBR, NMD3, NME1, NME1-NME2, NME2, NME3, NME4, NME5, NME6, NME7, NME8, NME9, NMI, NMNAT1, NMNAT2, NMNAT3, NMRAL1, NMRK1, NMRK2, NMS, NMT1, NMT2, NMU, NMUR1, NMUR2, NNAT, NNMT, NNT, NOA1, NOB1, NOBOX, NOC2L, NOC3L, NOC4L, NOCT, NOD1, NOD2, NODAL, NOG, NOL10, NOL11, NOL12, NOL3, NOL4, NOL4L, NOL6, NOL7, NOL8, NOL9

Column: jitc-12-4-s003.pdf-284-NOLC1
Genes (53): NOM1, NOMO1, NOMO2, NOMO3, NONO, NOP10, NOP14, NOP16, NOP2, NOP56, NOP58, NOP9, NOS1, NOS1AP, NOS2, NOS3, NOSIP, NOSTRIN, NOTCH1, NOTCH2, NOTCH3, NOTCH4, NOTO, NOTUM, NOVA1, NOVA2, NOX1, NOX3, NOX4, NOX5, NOXA1, NOXO1, NOXRED1, NPAP1, NPAS1, NPAS2, NPAS3, NPAS4, NPAT, NPB, NPBWR1, NPBWR2, NPC1, NPC1L1, NPC2, NPDC1, NPEPL1, NPEPPS, NPFF, NPFFR1, NPFFR2, NPHP1, NPHP3

Column: jitc-12-4-s003.pdf-285-NPHP3-AS1
Genes (53): NPHP4, NPHS1, NPHS2, NPIPA1, NPIPA2, NPIPA3, NPIPA5, NPIPA7, NPIPA8, NPIPB11, NPIPB15, NPIPB3, NPIPB4, NPIPB5, NPIPB6, NPIPB8, NPIPB9, NPL, NPLOC4, NPM1, NPM2, NPM3, NPNT, NPPA, NPPB, NPPC, NPR1, NPR2, NPR3, NPRL2, NPRL3, NPS, NPSR1, NPTN, NPTX1, NPTX2, NPTXR, NPVF, NPW, NPY, NPY1R, NPY2R, NPY4R, NPY5R, NQO1, NQO2, NR0B1, NR0B2, NR1D1, NR1D2, NR1H2, NR1H3, NR1H4

Column: jitc-12-4-s003.pdf-286-NR1I2
Genes (46): NR1I3, NR2C1, NR2C2, NR2C2AP, NR2E1, NR2E3, NR2F1, NR2F2, NR2F6, NR3C1, NR3C2, NR4A1, NR4A2, NR4A3, NR5A1, NR5A2, NR6A1, NRAP, NRARP, NRAS, NRBF2, NRBP1, NRBP2, NRCAM, NRDC, NRDE2, NREP, NRF1, NRG1, NRG2, NRG3, NRG4, NRGN, NRIP1, NRIP2, NRIP3, NRK, NRL, NRM, NRN1, NRN1L, NRP1, NRP2, NRROS, NRSN1, NRSN2

Column: jitc-12-4-s003.pdf-287-NRTN
Genes (52): NRXN1, NRXN2, NRXN3, NSA2, NSD1, NSDHL, NSF, NSFL1C, NSG1, NSL1, NSMAF, NSMCE1, NSMCE2, NSMCE4A, NSMF, NSRP1, NSUN2, NSUN3, NSUN4, NSUN5, NSUN6, NSUN7, NT5C, NT5C1A, NT5C1B, NT5C1B-RDH14, NT5C2, NT5C3A, NT5C3B, NT5DC1, NT5DC2, NT5DC3, NT5E, NT5M, NTAN1, NTF3, NTF4, NTHL1, NTM, NTMT1, NTN1, NTN3, NTN4, NTN5, NTNG1, NTNG2, NTPCR, NTRK1, NTRK2, NTRK3, NTS, NTSR1

Column: jitc-12-4-s003.pdf-288-NTSR2
Genes (52): NUAK1, NUAK2, NUB1, NUBP1, NUBP2, NUBPL, NUCB1, NUCB2, NUCKS1, NUDC, NUDCD1, NUDCD2, NUDCD3, NUDT1, NUDT10, NUDT11, NUDT12, NUDT13, NUDT14, NUDT15, NUDT16, NUDT16L1, NUDT17, NUDT18, NUDT19, NUDT2, NUDT21, NUDT22, NUDT3, NUDT4, NUDT4B, NUDT5, NUDT6, NUDT7, NUDT8, NUDT9, NUF2, NUFIP1, NUFIP2, NUGGC, NUMA1, NUMB, NUMBL, NUP107, NUP133, NUP153, NUP155, NUP160, NUP188, NUP205, NUP210, NUP210L

Column: jitc-12-4-s003.pdf-289-NUP214
Genes (51): NUP35, NUP37, NUP42, NUP43, NUP50, NUP54, NUP58, NUP62, NUP62CL, NUP85, NUP88, NUP93, NUP98, NUPR1, NUPR2, NUS1, NUSAP1, NUTF2, NUTM1, NUTM2A, NUTM2B, NUTM2D, NUTM2F, NUTM2G, NVL, NWD1, NWD2, NXF1, NXF2, NXF2B, NXF3, NXN, NXNL1, NXNL2, NXPE1, NXPE2, NXPE3, NXPE4, NXPH1, NXPH2, NXPH3, NXPH4, NXT1, NXT2, NYAP1, NYAP2, NYNRIN, NYX, OAF, OARD1, OAS1

Column: jitc-12-4-s003.pdf-290-OAS2
Genes (53): CIMAP1A, CIMAP1B, CIMAP1C, CIMAP1D, OAS3, OASL, OAT, OAZ1, OAZ2, OAZ3, OBP2A, OBP2B, OBSCN, OBSL1, OC90, OCA2, OCEL1, OCIAD1, OCIAD2, OCLN, OCM, OCM2, OCRL, OCSTAMP, ODAM, ODC1, ODF1, ODF2, ODF2L, ODF4, OFD1, OGDH, OGDHL, OGFOD1, OGFOD2, OGFOD3, OGFR, OGFRL1, OGG1, OGN, OGT, OIP5, OIT3, OLA1, OLAH, OLFM1, OLFM2, OLFM3, OLFM4, OLFML1, OLFML2A, OLFML2B, STN1

Column: jitc-12-4-s003.pdf-291-OLFML3
Genes (54): OLIG1, OLIG2, OLIG3, OLR1, OMA1, OMD, OMG, OMP, ONECUT1, ONECUT2, ONECUT3, OOEP, OOSP1, OOSP2, OPA1, OPA3, OPALIN, OPCML, OPHN1, OPLAH, OPN1LW, OPN1MW, OPN1MW2, OPN1SW, OPN3, OPN4, OPN5, OPRD1, OPRK1, OPRL1, OPRM1, OPTC, OPTN, OR10A2, OR10A3, OR10A4, OR10A5, OR10A6, OR10A7, OR10AD1, OR10AG1, OR10C1, OR10G2, OR10G3, OR10G4, OR10G7, OR10G8, OR10G9, OR10H1, OR10H2, OR10H3, OR10H4, OR10H5, OR10J1

Column: jitc-12-4-s003.pdf-292-OR10J5
Genes (55): OR10K1, OR10K2, OR10P1, OR10Q1, OR10R2, OR10S1, OR10T2, OR10V1, OR10W1, OR10X1, OR10Z1, OR11A1, OR11G2, OR11H1, OR11H12, OR11H2, OR11H4, OR11H6, OR11L1, OR12D2, OR12D3, OR13A1, OR13C2, OR13C3, OR13C4, OR13C5, OR13C8, OR13C9, OR13D1, OR13F1, OR13G1, OR13H1, OR13J1, OR14A16, OR14C36, OR14I1, OR14J1, OR1A1, OR1A2, OR1B1, OR1C1, OR1D2, OR1D4, OR1D5, OR1E1, OR1E2, OR1F1, OR1G1, OR1I1, OR1J1, OR1J2, OR1J4, OR1K1, OR1L1, OR1L3

Column: jitc-12-4-s003.pdf-293-OR1L4
Genes (52): OR1L6, OR1L8, OR1M1, OR1N1, OR1N2, OR1Q1, OR1S1, OR1S2, OR2A1, OR2A12, OR2A14, OR2A2, OR2A25, OR2A4, OR2A42, OR2A5, OR2A7, OR2AE1, OR2AG1, OR2AG2, OR2AK2, OR2AP1, OR2AT4, OR2B11, OR2B2, OR2B3, OR2B6, OR2C1, OR2C3, OR2D2, OR2D3, OR2F1, OR2F2, OR2G2, OR2G3, OR2G6, OR2H1, OR2H2, OR2J2, OR2J3, OR2K2, OR2L13, OR2L2, OR2L3, OR2L5, OR2L8, OR2M2, OR2M3, OR2M4, OR2M5, OR2M7, OR2S2

Column: jitc-12-4-s003.pdf-294-OR2T1
Genes (53): OR2T10, OR2T11, OR2T12, OR2T2, OR2T27, OR2T29, OR2T3, OR2T33, OR2T34, OR2T35, OR2T4, OR2T5, OR2T6, OR2T8, OR2V1, OR2V2, OR2W1, OR2W3, OR2Y1, OR2Z1, OR3A1, OR3A2, OR3A3, OR4A15, OR4A16, OR4A47, OR4A5, OR4B1, OR4C11, OR4C12, OR4C13, OR4C15, OR4C16, OR4C3, OR4C45, OR4C46, OR4C6, OR4D1, OR4D10, OR4D11, OR4D2, OR4D5, OR4D6, OR4D9, OR4E2, OR4F15, OR4F16, OR4F17, OR4F21, OR4F3, OR4F5, OR4F6, OR4K1

Column: jitc-12-4-s003.pdf-295-OR4K13
Genes (56): OR4K14, OR4K15, OR4K17, OR4K2, OR4K5, OR4L1, OR4M1, OR4M2, OR4N2, OR4N4, OR4N5, OR4P4, OR4Q3, OR4S1, OR4S2, OR4X1, OR4X2, OR51A2, OR51A4, OR51A7, OR51B2, OR51B4, OR51B5, OR51B6, OR51D1, OR51E1, OR51E2, OR51F1, OR51F2, OR51G1, OR51G2, OR51I1, OR51I2, OR51L1, OR51M1, OR51Q1, OR51S1, OR51T1, OR51V1, OR52A1, OR52A5, OR52B2, OR52B4, OR52B6, OR52D1, OR52E2, OR52E4, OR52E6, OR52E8, OR52H1, OR52I1, OR52I2, OR52J3, OR52K1, OR52K2, OR52L1

Column: jitc-12-4-s003.pdf-296-OR52M1
Genes (55): OR52N1, OR52N2, OR52N4, OR52N5, OR52R1, OR52W1, OR56A1, OR56A3, OR56A4, OR56A5, OR56B1, OR56B4, OR5A1, OR5A2, OR5AC2, OR5AK2, OR5AN1, OR5AP2, OR5AR1, OR5AS1, OR5AU1, OR5B12, OR5B17, OR5B2, OR5B21, OR5B3, OR5C1, OR5D13, OR5D14, OR5D16, OR5D18, OR5F1, OR5H1, OR5H14, OR5H15, OR5H2, OR5H6, OR5I1, OR5J2, OR5K1, OR5K2, OR5K3, OR5K4, OR5L1, OR5L2, OR5M1, OR5M10, OR5M11, OR5M3, OR5M8, OR5M9, OR5P2, OR5P3, OR5T1, OR8U3

Column: jitc-12-4-s003.pdf-297-OR5T2
Genes (48): OR5T3, OR5V1, OR5W2, OR6A2, OR6B1, OR6B2, OR6B3, OR6C1, OR6C2, OR6C3, OR6C4, OR6C6, OR6C65, OR6C68, OR6C70, OR6C74, OR6C75, OR6C76, OR6F1, OR6K2, OR6K3, OR6K6, OR6M1, OR6N1, OR6N2, OR6P1, OR6Q1, OR6S1, OR6T1, OR6V1, OR6X1, OR6Y1, OR7A10, OR7A17, OR7A5, OR7C1, OR7C2, OR7D2, OR7D4, OR7E24, OR7G1, OR7G2, OR7G3, OR8A1, OR8B12, OR8B2, OR8B3, OR8B4
